Paper: PMC11785723 (part 1 of 4)
Source: Rummagene, which extracts columns of genes from supplementary tables. Genes are given as human symbols even where the study used another organism, and not in the table's order.

Column: 41419_2025_7386_MOESM3_ESM.xlsx-TableS5-TableS5_edgeR_glmTreat_results_for_HypoxIL1B_vs_NormVeh_contrast_filtered_by_FDR_0_05
Genes (1966): A2ML1 ABCA1 ABCA10 ABCA12 ABCA5 ABCB4 ABCB6 ABCC6 ABCE1 ABCG1 ABTB2 ACADL ACAP1 ACKR3 ACMSD ACOX2 ACP3 ACSL5 ACSM3 ACSS3 ACTN2 ADAM12 ADAM18 ADAM8 ADAMTS10 ADAMTS12 ADAMTS14 ADAMTS15 ADAMTS9 ADAP1 ADARB2 ADCK1 ADCY4 ADCY8 ADGRA2 ADGRB1 ADGRB2 ADGRL3 ADH6 ADISSP ADM ADORA1 ADORA2A ADORA2B ADRA1D ADRB1 AFAP1L1 AFAP1L2 AFF2 AFF3 AGMAT AGPAT5 AGPS AGR3 AGRN AICDA AIFM1 AJAP1 AK4 AKAP12 AKAP5 AKR1B1 ALDH1A1 ALDH1A3 ALDH1L1 ALDH3A2 ALDH5A1 ALDH8A1 ALDOA ALDOC ALKAL2 ALOX12B ALOX15B ALOX5AP ALOXE3 ALPK3 ALPL AMIGO2 AMPD3 ANG ANGPTL2 ANGPTL4 ANGPTL6 ANK1 ANK3 ANKRD2 ANKRD22 ANKRD33 ANKRD34B ANKRD35 ANKRD36 ANKRD36C ANKRD37 ANKRD45 ANKRD9 ANKZF1 ANLN ANO5 ANO7 ANXA13 ANXA2R AOAH AP1S2 APAF1 APBA2 APCDD1L APLN APLP1 APOBEC3A APOBEC3B APOL1 AQP4 AQP9 AR ARAP1 AREG ARFGEF3 ARHGAP11A ARHGAP22 ARHGAP24 ARHGAP30 ARHGAP31 ARHGAP45 ARHGAP6 ARHGDIB ARHGEF26 ARHGEF37 ARHGEF39 ARHGEF40 ARID3A ARID5A ARK2C ARL10 ARLN ARMC7 ARRDC2 ARRDC3 ARTN ASB2 ASCL2 ASF1B ASGR1 ASPM ASRGL1 ASS1 ATAD2 ATF3 ATG16L2 ATIC ATOSB ATP12A ATP13A3 ATP1B1 ATP2B4 ATP6V0A4 ATP6V0E2 ATP6V1C2 ATP8A1 ATR ATRNL1 ATXN1 AUNIP AUTS2 B3GALT4 B3GALT5 B3GNT4 B3GNT5 B3GNT7 B4GALNT1 B4GALNT2 B4GALNT4 B4GALT7 BACH1 BAG2 BARX1 BARX2 BASP1 BATF3 BBC3 BBOX1 BCKDK BCL2A1 BCL2L15 BCL2L2 BCO1 BDKRB2 BEAN1 BEND3 BEND5 BEND6 BEST3 BEST4 BFSP1 BHLHA15 BHLHE40 BHLHE41 BID BIK BIN1 BIRC3 BIRC5 BIVM BLM BMF BMP2 BNIP3 BNIP3L BNIP5 BOC BPGM BPNT2 BRCA1 BRK1 BSCL2 BSPRY BTG1 BTN2A1 BTN2A2 C11orf96 C15orf62 C17orf58 C1QL2 C1QL3 C1QTNF1 C1R C1S C1orf21 C1orf226 C1orf53 C1orf74 C2CD4A C2orf72 C3 C4BPA C5 C6orf141 C8orf58 CA10 CA12 CA3 CA8 CA9 CABCOCO1 CABLES1 CACHD1 CACNA1I CACNB4 CALCR CALCRL CALHM6 CAMK1D CAND2 CAPN12 CAPN8 CARHSP1 CARMIL3 CASKIN1 CASKIN2 CASP14 CASP5 CASR CATSPERZ CAV1 CAVIN2 CBLN3 CC2D2A CCDC160 CCDC184 CCDC80 CCDC85C CCK CCL2 CCL20 CCL22 CCL28 CCN3 CCN4 CCNA2 CCNB1 CCNB2 CCNE2 CCNG2 CCNI2 CCR10 CCR9 CCSAP CD1D CD200 CD209 CD300A CD38 CD40 CD44 CD55 CD69 CD82 CD83 CDA CDC20 CDC25A CDC42EP5 CDC45 CDC6 CDCA2 CDCA3 CDCA5 CDCA7 CDCA8 CDCP1 CDH13 CDHR1 CDIN1 CDK18 CDK5R2 CDKL1 CDKN2B CDKN2D CDKN3 CDON CDSN CDT1 CDYL2 CEACAM1 CEACAM5 CEACAM7 CEBPB CEBPD CELF2 CEMIP CENPA CENPE CENPF CENPM CENPN CENPP CENPU CEP41 CEP55 CEP78 CERKL CES3 CFAP251 CFAP96 CFB CFD CFH CFLAR CFTR CH25H CHAC2 CHAF1B CHAMP1 CHD5 CHDH CHI3L1 CHI3L2 CHN2 CHRNA4 CHST1 CIART CIMAP1B CKAP4 CKB CLCN5 CLDN11 CLDN12 CLDN19 CLDN2 CLDN4 CLDND1 CLEC2B CLEC4E CLK3 CLMB CLSPN CLTCL1 CMBL CMTM3 CNGA1 CNOT12 CNOT8 CNTNAP1 COA7 COL13A1 COL14A1 COL16A1 COL21A1 COL22A1 COL24A1 COL25A1 COL6A2 COL7A1 COLEC10 COLGALT2 COXFA4L3 CP CPA4 CPA6 CPAMD8 CPED1 CPM CPNE4 CPT1A CPXM1 CPXM2 CRABP2 CRACD CRACDL CREBRF CREG2 CRIPTO CRISPLD1 CROT CRTAC1 CSF1 CSF1R CSF2 CSF3 CSRNP1 CSRP2 CTDSP1 CTHRC1 CTSB CTSE CTSS CTXN2 CXCL1 CXCL10 CXCL11 CXCL12 CXCL14 CXCL16 CXCL2 CXCL3 CXCL5 CXCL6 CXCL8 CXCR4 CYB5R2 CYBA CYGB CYP26A1 CYP26C1 CYP2C9 CYP3A4 CYP3A5 CYYR1 DAB1 DAB2IP DACT1 DAPK3 DAPP1 DBF4 DCAF12L2 DCAF17 DCDC2 DCLK1 DCN DDAH1 DDIAS DDIT4 DDIT4L DDN DDR1 DDX10 DDX41 DEFB1 DEFB4A DEFB4B DEGS2 DENND1C DENND2B DENND2D DENND5A DEPDC1 DEPDC1B DEPDC7 DEPP1 DEPTOR DFFB DHRS13 DHX29 DIAPH2 DIAPH3 DIPK1A DIPK2A DIRAS2 DIS3L DKK1 DLGAP5 DLK2 DMD DNAAF4 DNAH17 DNAH3 DNAI3 DNAJB2 DNAJB9 DNAJC22 DNAJC5B DNAJC6 DNER DNM3 DNMT1 DOCK8 DOK3 DOK7 DOLK DPYSL4 DRC10 DSC2 DSCC1 DSE DSEL DTD2 DTL DTNA DTNB DUOX2 DUSP1 DUSP10 DUSP5 DYSF E2F1 E2F2 E2F8 EBI3 ECE1 EDEM1 EDN1 EDN2 EDNRA EEF1A2 EEF1AKMT3 EEF2KMT EFCAB12 EFEMP2 EFHB EFHD1 EFNA1 EFNA3 EGLN1 EGLN3 EID3 EIF2B3 EIF4EBP1 ELAVL2 ELL ELL2 ELOVL4 EME1 EML6 EMP2 EMX1 ENAM ENO2 ENO3 ENPEP ENPP2 ENPP3 ENPP6 EPGN EPHA1 EPHA3 EPHB1 EPHB3 EPHX1 EPHX2 EPHX3 EPN3 EPS8L3 ERCC6L EREG ERN1 ERO1A ERP27 ERRFI1 ERVMER34-1 ESCO2 ESRRG ETS1 ETV1 EVA1C EXO1 EXOC3L4 F2RL2 F3 FA2H FABP3 FADS3 FAM110C FAM111B FAM117B FAM120C FAM13A FAM153A FAM162A FAM169A FAM171B FAM177B FAM219A FAM222A FAM234B FAM47E FANCI FARSB FAS FAXC FBXL16 FBXO41 FBXO5 FCRLA FDX2 FDXACB1 FEM1C FEZ1 FFAR2 FGF11 FGF9 FGFR2 FGFR4 FGL2 FH FHL1 FHL2 FHOD1 FIBCD1 FIGN FILIP1 FKBP5 FKBP7 FLG FLOT1 FLT1 FN1 FNBP1 FNDC3B FOLR3 FOXC2 FOXH1 FOXJ1 FOXL1 FOXM1 FOXN3 FOXQ1 FOXRED2 FRAT1 FREM2 FRMD6 FRMD8 FSD1L FTH1 FUT2 FUT3 FUT4 FUT8 FYB1 FYN FZD10 FZD2 FZD4 FZD5 FZD7 FZD8 FZD9 G0S2 G6PD GABRA2 GABRE GABRP GADD45G GALM GALNT10 GALNT18 GAPDH GATA2 GBE1 GBP2 GBP5 GCGR GCKR GCNT3 GCSH GDA GDNF GDPD5 GEMIN7 GFPT2 GFRA2 GGCT GGT6 GINS1 GINS2 GINS4 GIPC2 GIPR GJA3 GJA4 GJB1 GJB2 GJB3 GJB4 GJC1 GLS2 GLT8D2 GLTP GLYATL1 GLYATL2 GMPR GNA15 GNAL GNG11 GOLGA7B GOLGA8A GOLGA8G GOLGA8N GOLGA8R GPATCH4 GPBAR1 GPD1 GPD1L GPR141 GPR143 GPR146 GPR155 GPR176 GPR27 GPR3 GPR37L1 GPR63 GPR68 GPSM3 GPT2 GPX2 GPX3 GRAMD2A GRB14 GRIA3 GRIN2D GRIN3B GRK5 GRM7 GSAP GSDME GSG1 GSR GSTK1 GSTM3 GSTM4 GTPBP2 GUCY1A2 GUCY2D GYS1 H2BC5 HABP2 HAGH HAND1 HAS2 HASPIN HAUS1 HBA1 HCAR1 HCK HCN3 HDAC9 HDGF HECW2 HELLS HEPHL1 HERC3 HES4 HES6 HGD HGH1 HHLA1 HHLA2 HIBCH HILPDA HIVEP2 HK2 HLA-A HLA-B HLA-C HLA-DMB HLA-DPB1 HLA-E HLA-G HLF HLX HMBS HMGN5 HMMR HMOX1 HNMT HOGA1 HOXA13 HOXD11 HOXD8 HP HPCA HPDL HPGD HRCT1 HS3ST1 HSD11B1 HSF4 HSH2D HSPA13 HSPA2 HSPH1 HYAL3 HYKK ICAM1 ICAM4 ICAM5 ICOSLG IER3 IER5 IFI27 IFI6 IFNAR2 IFNGR1 IFNGR2 IFNLR1 IGDCC4 IGF2 IGFBP1 IGFBP2 IGFBP3 IGFBP5 IGFL1 IGFN1 IGLON5 IGSF10 IKBIP IKZF1 IL10RA IL11 IL12A IL12RB2 IL13RA2 IL17C IL18 IL19 IL1A IL1B IL1RAP IL1RN IL23A IL2RG IL31RA IL32 IL36A IL36G IL36RN IL4I1 IL6 IL7 INA INHA INHBA INHBE INSIG1 INSIG2 INSR INSYN1 INTS6L IPMK IQUB IRAK2 IRAK3 IRF4 IRF6 IRS2 ISG20 ISM1 ISM2 ITGA10 ITGA5 ITGB2 ITPKB ITPKC ITPR1 ITPRID1 IZUMO4 JAG1 JAG2 JAKMIP3 JAM2 JARID2 JMJD6 JUNB JUND KANK2 KANK3 KBTBD6 KBTBD8 KCNC3 KCND3 KCNH1 KCNH3 KCNIP1 KCNJ1 KCNK1 KCNK12 KCNK13 KCNN2 KCNN3 KCNQ3 KCNQ5 KCNS1 KCTD11 KCTD16 KDM2B KDM3A KDM4C KDM6B KDM7A KIAA1549L KIF11 KIF15 KIF18A KIF18B KIF20A KIF20B KIF21B KIF23 KIF24 KIF26B KIF4A KIF4B KIF5C KISS1R KIT KITLG KLC3 KLF4 KLF6 KLF7 KLHDC7A KLHDC7B KLHL13 KLHL3 KLHL35 KLK13 KLK5 KLK6 KLRG1 KNL1 KPNA2 KPNA7 KRABD4 KREMEN2 KRT17 KRT222 KRT23 KRT25 KRT34 KRT78 KYNU L3MBTL4 LACTB2 LAMA2 LAMA3 LAMB3 LAMB4 LAMC2 LAMP3 LANCL3 LAPTM5 LARGE2 LARS2 LAYN LBH LBP LCN2 LCP1 LDAF1 LDB2 LDHA LDHB LDLRAP1 LETM2 LGALS1 LGALS8 LGI2 LHFPL2 LHX5 LIF LINGO3 LIPC LIPG LIX1 LMAN1 LMCD1 LMNB1 LMO1 LMTK1 LNPK LONP1 LONRF2 LOX LOXL2 LPL LRAT LRP1 LRRC10B LRRC19 LRRC2 LRRC20 LRRC3 LRRC7 LRRC8B LRRCC1 LRRN1 LRRN4 LSM10 LSS LST1 LTB LTB4R LTB4R2 LTV1 LVRN LY6K LYN LYPD3 LZTS2 MAB21L3 MAFB MAFF MAMDC4 MAN1A1 MANSC1 MAP1A MAP1LC3B MAP2 MAP2K1 MAP2K6 MAP3K13 MAP3K15 MAP3K8 MAP6D1 MAP7D2 MAPK4 MAPK7 MAPK8IP3 MAPKAPK3 MARCO MARS2 MASP1 MAST4 MBNL3 MCHR1 MCM10 MCM3 MCM4 MCM5 MCM6 MCM9 MDGA1 MED12L MEFV MERTK MEST METAP1D MFAP3L MGAT3 MIMS1 MINDY1 MIOX MKI67 MMACHC MMEL1 MMP1 MMP10 MMP14 MMP25 MMP3 MMP7 MMS22L MNMIP1 MOAP1 MOK MON1A MPI MPP1 MPP2 MPP7 MPV17L MPV17L2 MPZL2 MREG MRGBP MRPL24 MSANTD3 MSMP MT1X MT2A MT3 MTARC1 MTERF2 MTHFD1 MTMR11 MTNR1A MUC21 MUC22 MUC4 MUCL3 MVB12B MXD1 MXI1 MYADM MYBL1 MYBL2 MYBPC2 MYDGF MYO1B N4BP3 NAA80 NAB1 NADSYN1 NAGS NAMPT NAP1L2 NAP1L3 NARF NAV3 NCALD NCAPG NCAPH NCCRP1 NCF2 NCKAP5 NCKIPSD NDC80 NDNF NDP NDRG1 NDRG2 NDRG4 NDUFAF4 NEBL NECTIN4 NEDD9 NEFM NEIL3 NEK10 NEK2 NEK5 NETO1 NEXMIF NEXN NF2 NFATC4 NFIA NFIL3 NFKB1 NFKB2 NFKBIA NFKBID NFKBIE NFKBIZ NGEF NGLY1 NIBAN2 NIM1K NIPAL4 NKAIN1 NLGN4Y NMB NME5 NMNAT2 NMUR2 NNMT NOD2 NOG NOL3 NOL6 NOLC1 NOP2 NOP56 NOS2 NOSTRIN NOTCH3 NPAS3 NPHS1 NPL NPM3 NPPB NPTX2 NPY1R NQO1 NRG1 NRG2 NRG3 NRG4 NRGN NRIP3 NRN1 NTN1 NUAK1 NUMBL NXNL2 NXPE2 NYAP1 OAS2 OBSCN OGDHL OGFRL1 OLFM4 OLFML2A ONECUT2 OPTN ORAI3 ORC5 ORC6 OSCAR OSMR OVOL1 OVOL2 P2RX4 P2RY11 P4HA1 P4HA2 P4HB PAG1 PAIP2 PALM3 PAM PANK1 PANX1 PANX2 PAPPA PAPPA2 PAPSS2 PAQR8 PARM1 PAX8 PBK PCDH10 PCDH7 PCDH8 PCDHGA12 PCDHGC3 PCDHGC4 PCDHGC5 PCED1B PCLAF PCNA PCOLCE2 PCP2 PCP4L1 PDE10A PDE1A PDE4C PDE5A PDE7B PDGFRA PDGFRL PDK1 PDK2 PDK3 PDK4 PDLIM4 PDSS1 PDZD4 PDZK1 PDZK1IP1 PEG10 PELI1 PER3 PEX1 PFAS PFKFB3 PFKFB4 PFKL PFKP PGBD5 PGK1 PGLYRP2 PGLYRP4 PGM1 PHACTR3 PHF24 PI3 PIAS2 PIEZO1 PIGA PIGR PIK3AP1 PIK3IP1 PIK3R1 PILRA PIM1 PIM2 PIM3 PIMREG PIP5KL1 PIWIL4 PKIB PKMYT1 PKP1 PLA2G2F PLA2G4C PLA2G4E PLAAT4 PLAT PLAUR PLCB4 PLCE1 PLCH1 PLCH2 PLEKHA6 PLEKHO1 PLIN2 PLK1 PLOD2 PLPP3 PLPP4 PLS1 PLSCR1 PLSCR4 PLTP PLXDC2 PLXNA3 PLXNA4 PLXNB3 PML PMP22 PMS1 PNMA2 PNPO PNRC1 POFUT4 POGLUT2 POLE2 POLQ POLR1B POLR1G POLR3K POMZP3 POP5 POU2F2 POU2F3 POU5F1 PPARD PPAT PPBP PPFIA3 PPFIA4 PPIL6 PPP1R13L PPP1R14C PPP1R15A PPP1R16A PPP1R1B PPP1R3B PPP1R3C PPP1R3E PPP1R3G PPP2R5B PPP4R4 PRCD PRDM1 PRDX4 PRELID2 PREX2 PRIM1 PRIMA1 PRKACB PRKD3 PRMT3 PRMT7 PROM2 PROSER2 PRPS1 PRR15L PRSS23 PRSS35 PRSS36 PRSS53 PRSS8 PRTN3 PRXL2B PSG4 PSIP1 PSMC3IP PSMG1 PSTPIP2 PTAFR PTGS1 PTGS2 PTH1R PTK2B PTPN13 PTPRF PTPRH PTPRN PTPRU PTTG1IP PTX3 PXDN PYCR3 QPCT QPCTL QSOX1 QTGAL R3HDM1 RAB19 RAB20 RAB24 RAB33A RAB3IL1 RAB42 RAB6B RAB8B RAB9A RAC2 RAD51AP1 RAD54L RALGDS RALGPS1 RAP2A RAP2B RAPGEF4 RARRES1 RASA4 RASA4B RASAL3 RASD2 RASGEF1B RASGRP1 RASL11B RASSF2 RASSF4 RASSF6 RBMS3 RBPJ RBPMS2 RCN3 REL RELA RELB RELT RERG RET RETREG1 RFC3 RGCC RGPD6 RGS2 RGS4 RGS9 RHBDF2 RHBDL2 RHCG RHOD RHOU RHOV RIMKLA RIMKLB RIOK3 RIPK2 RIPOR2 RIPPLY3 RIT1 RLF RLN2 RNASE4 RNASET2 RND1 RND3 RNF122 RNF144A RNF144B RNF157 RNF183 RNF187 RNF19B RNF208 RNF223 RNF24 RNFT2 RNMT ROPN1L RORA ROS1 RPP40 RPS6KL1 RRAGA RRAGD RRM2 RRP12 RRP15 RRP9 RRS1 RSAD2 RSPH4A RSPH9 RTN2 RTN4IP1 RTN4R RTN4RL2 RUNDC3A RUNDC3B RUVBL1 RYBP S100A12 S100A7 S100A8 S100A9 S100P S1PR3 S1PR4 SAA1 SAA2 SAA4 SACK1A SACK1D SACK1E SAMD14 SAMD4A SAMD8 SAMTOR SAP30 SARDH SAT1 SAV1 SAXO6 SBSN SBSPON SCARA3 SCARF1 SCD SCFD2 SCGB2A1 SCLT1 SCLY SCN3B SCN4B SCN5A SCN7A SCNN1B SCNN1D SCNN1G SCTR SDC4 SDCBP2 SDK1 SEC14L2 SEC14L4 SEC14L5 SEC14L6 SEC24A SEC61G SELENBP1 SELENOP SELL SELP SEMA6D SEMA7A SEPTIN3 SEPTIN5 SERPINA3 SERPINB1 SERPINB2 SERPINB3 SERPINB4 SERPINB7 SERPINB9 SERPINE1 SERTAD2 SERTAD4 SETMAR SFTPD SFXN2 SFXN5 SGK2 SGPP2 SH2B2 SH3GL1 SH3GL3 SHANK1 SHCBP1 SHMT1 SHROOM2 SIK1 SIM1 SIRPB1 SIRPB2 SIRPD SIX1 SKA1 SKA3 SLAIN1 SLC11A2 SLC12A1 SLC12A2 SLC12A3 SLC14A2 SLC15A1 SLC15A2 SLC15A4 SLC16A1 SLC16A10 SLC16A12 SLC16A14 SLC16A3 SLC16A6 SLC16A8 SLC16A9 SLC17A1 SLC17A8 SLC18A2 SLC18B1 SLC19A3 SLC1A3 SLC22A4 SLC25A19 SLC25A35 SLC25A36 SLC25A37 SLC25A42 SLC25A45 SLC26A2 SLC26A9 SLC27A2 SLC28A1 SLC28A3 SLC29A4 SLC2A1 SLC2A13 SLC2A14 SLC2A3 SLC2A6 SLC30A10 SLC30A4 SLC31A2 SLC35E1 SLC35F6 SLC35G1 SLC38A11 SLC39A14 SLC39A8 SLC41A2 SLC43A3 SLC44A4 SLC46A1 SLC47A1 SLC47A2 SLC48A1 SLC4A4 SLC5A1 SLC5A3 SLC6A13 SLC6A8 SLC7A14 SLC7A5 SLC7A7 SLC8A2 SLC8A3 SLC8B1 SLC9A3 SLC9A4 SLCO2A1 SLCO2B1 SLCO4A1 SLCO5A1 SLFN13 SLFN5 SLPI SMAD3 SMAD9 SMKR1 SMOC2 SNAPC5 SNCAIP SNCB SNPH SNTA1 SNX33 SORL1 SOSTDC1 SOX2 SP140 SP5 SPA17 SPAG4 SPAG5 SPAG9 SPARC SPATA17 SPC24 SPC25 SPEF1 SPINT1 SPMAP2 SPOCD1 SPRR1B SPRR2A SPRR2D SPRR2E SPRR2F SPSB1 SPSB2 SPTBN4 SPTBN5 SPX SRGAP3 SRPX SSBP2 SST SSTR5 SSX2IP ST3GAL1 ST6GAL2 STAC STBD1 STC1 STC2 STK32A STK33 STOX1 STUM STX11 STXBP4 SUCNR1 SULT4A1 SUN2 SUOX SUSD1 SUSD6 SV2A SYDE1 SYNGR3 SYT10 SYT7 SYTL3 TACC3 TAF9B TAGLN3 TAL1 TANC2 TBC1D30 TBC1D31 TBC1D8B TBC1D9B TBX19 TBX3 TCAF2 TCP11L2 TEDC2 TENT5A TENT5B TESC TFAP2B TFPI TFPI2 TFR2 TGFB1I1 TGFBR1 TGFBRAP1 TGM1 TGM2 TGM5 THAP10 THBS1 THEM4 THEMIS2 THSD1 TICAM1 TIGD2 TIMELESS TINF2 TIPIN TLCD3A TLE6 TLL1 TLR2 TLR4 TM4SF19 TM4SF4 TMBIM1 TMC8 TMEFF1 TMEM132A TMEM138 TMEM158 TMEM200A TMEM233 TMEM252 TMEM40 TMEM44 TMEM45A TMEM47 TMEM74B TMEM86A TMEM92 TMIE TMPO TMPRSS2 TMSB10 TMT1A TMT1B TNF TNFAIP2 TNFAIP3 TNFAIP6 TNFAIP8 TNFRSF10D TNFRSF11A TNFRSF11B TNFRSF14 TNFRSF18 TNFRSF1B TNFRSF21 TNFRSF9 TNFSF13B TNFSF14 TNFSF18 TNIP1 TNIP3 TNNC1 TNNT1 TNS4 TOP2A TOR3A TP53BP2 TPCN1 TPD52L1 TPI1 TPRA1 TPX2 TRADD TRAF1 TRAF3 TRHDE TRIB3 TRIM16 TRIM36 TRIP13 TRMT9B TROAP TRPT1 TRPV3 TSEN2 TSHZ1 TSKU TSNARE1 TSPAN5 TTC29 TTC9 TTK TUBB2B TUBB4A TUSC1 TVP23A TYMP UAP1L1 UBD UBE2O UBE2T UBTD2 UBXN10 UCN2 UGCG ULK1 UNC119 UNC13A UNC5B UNC5CL UNCX UQCC2 URB2 USH1C USP13 USP2 UTP20 VAV3 VCAN VEGFA VEGFC VEPH1 VGLL3 VKORC1 VLDLR VNN1 VNN2 VPS37D VSIG1 VSTM2A VWA8 WDR17 WDR35 WDR4 WDR45B WDR54 WDR62 WDR72 WDR76 WDR90 WFDC12 WFDC2 WFDC3 WFDC5 WFIKKN1 WNK4 WNT10A WNT10B WNT4 WNT5A WNT6 WNT9A WSB1 WTAP XDH XRCC2 XRCC3 YEATS2 YPEL1 YPEL2 YPEL4 ZBTB25 ZBTB46 ZBTB7C ZC3H11D ZC3H12A ZC3H12C ZCCHC2 ZDBF2 ZDHHC9 ZEB2 ZFP42 ZFP57 ZIC2 ZMYND15 ZNF160 ZNF217 ZNF239 ZNF267 ZNF292 ZNF30 ZNF318 ZNF362 ZNF367 ZNF385B ZNF385C ZNF395 ZNF469 ZNF470 ZNF541 ZNF667 ZNF684 ZNF704 ZNF710 ZNF790 ZNF827 ZNF841 ZNF878 ZNRF1 ZRANB3 ZSWIM4 ZSWIM5 ZWILCH ZWINT

Column: 41419_2025_7386_MOESM3_ESM.xlsx-TableS5-Unnamed_1
Genes (1993): A2ML1 ABCA1 ABCA10 ABCA12 ABCA5 ABCB4 ABCB6 ABCC6 ABCE1 ABCG1 ABTB2 ACADL ACAP1 ACKR3 ACMSD ACOX2 ACP3 ACSL5 ACSM3 ACSS3 ACTN2 ADAM12 ADAM18 ADAM8 ADAMTS10 ADAMTS12 ADAMTS14 ADAMTS15 ADAMTS9 ADAP1 ADARB2 ADCK1 ADCY4 ADCY8 ADGRA2 ADGRB1 ADGRB2 ADGRL3 ADH6 ADISSP ADM ADORA1 ADORA2A ADORA2B ADRA1D ADRB1 AFAP1L1 AFAP1L2 AFF2 AFF3 AGMAT AGPAT5 AGPS AGR3 AGRN AICDA AIFM1 AJAP1 AK4 AKAP12 AKAP5 AKR1B1 ALDH1A1 ALDH1A3 ALDH1L1 ALDH3A2 ALDH5A1 ALDH8A1 ALDOA ALDOC ALKAL2 ALOX12B ALOX15B ALOX5AP ALOXE3 ALPK3 ALPL AMIGO2 AMPD3 ANG ANGPTL2 ANGPTL4 ANGPTL6 ANK1 ANK3 ANKRD2 ANKRD22 ANKRD33 ANKRD34B ANKRD35 ANKRD36 ANKRD36C ANKRD37 ANKRD45 ANKRD9 ANKZF1 ANLN ANO5 ANO7 ANXA13 ANXA2R AOAH AP1S2 APAF1 APBA2 APCDD1L APLN APLP1 APOBEC3A APOBEC3B APOL1 AQP4 AQP9 AR ARAP1 AREG ARFGEF3 ARHGAP11A ARHGAP22 ARHGAP24 ARHGAP30 ARHGAP31 ARHGAP45 ARHGAP6 ARHGDIB ARHGEF26 ARHGEF37 ARHGEF39 ARHGEF40 ARID3A ARID5A ARK2C ARL10 ARLN ARMC7 ARRDC2 ARRDC3 ARTN ASB2 ASCL2 ASF1B ASGR1 ASPM ASRGL1 ASS1 ATAD2 ATF3 ATG16L2 ATIC ATOSB ATP12A ATP13A3 ATP1B1 ATP2B4 ATP6V0A4 ATP6V0E2 ATP6V1C2 ATP8A1 ATR ATRNL1 ATXN1 AUNIP AUTS2 B3GALT4 B3GALT5 B3GNT4 B3GNT5 B3GNT7 B4GALNT1 B4GALNT2 B4GALNT4 B4GALT7 BACH1 BAG2 BARX1 BARX2 BASP1 BATF3 BBC3 BBOX1 BCKDK BCL2A1 BCL2L15 BCL2L2 BCO1 BDKRB2 BEAN1 BEND3 BEND5 BEND6 BEST3 BEST4 BFSP1 BHLHA15 BHLHE40 BHLHE41 BID BIK BIN1 BIRC3 BIRC5 BIVM BLM BMF BMP2 BNIP3 BNIP3L BNIP5 BOC BOP1 BPGM BPNT2 BRCA1 BRK1 BSCL2 BSPRY BTG1 BTN2A1 BTN2A2 C11orf96 C15orf62 C17orf58 C1QL2 C1QL3 C1QTNF1 C1R C1S C1orf21 C1orf226 C1orf53 C1orf74 C2CD4A C2orf72 C3 C4BPA C5 C6orf141 C8orf58 CA10 CA12 CA3 CA8 CA9 CABCOCO1 CABLES1 CACHD1 CACNA1I CACNB4 CALCR CALCRL CALHM6 CAMK1D CAND2 CAPN12 CAPN8 CARHSP1 CARMIL3 CASKIN1 CASKIN2 CASP14 CASP5 CASR CATSPERZ CAV1 CAVIN2 CBLN3 CC2D2A CCDC160 CCDC184 CCDC80 CCDC85C CCK CCL2 CCL20 CCL22 CCL28 CCL3 CCL4 CCL4L1 CCL5 CCN4 CCNA2 CCNB1 CCNB2 CCNE2 CCNG2 CCNI2 CCR10 CCR9 CCSAP CD1D CD200 CD209 CD300A CD38 CD40 CD44 CD55 CD69 CD82 CD83 CDA CDC20 CDC25A CDC42EP5 CDC45 CDC6 CDCA2 CDCA3 CDCA5 CDCA7 CDCA8 CDCP1 CDH13 CDHR1 CDIN1 CDK18 CDK5R2 CDKL1 CDKN2B CDKN2D CDKN3 CDON CDSN CDT1 CDYL2 CEACAM1 CEACAM5 CEACAM7 CEBPB CEBPD CELF2 CEMIP CENPA CENPE CENPF CENPM CENPN CENPP CENPU CEP41 CEP55 CEP78 CERKL CES3 CFAP251 CFAP96 CFB CFD CFH CFLAR CFTR CH25H CHAC2 CHAF1B CHAMP1 CHD5 CHDH CHI3L1 CHI3L2 CHN2 CHRNA4 CHST1 CIART CIMAP1B CKAP4 CKB CLCN5 CLDN11 CLDN12 CLDN19 CLDN2 CLDN4 CLDND1 CLEC2B CLEC4E CLK3 CLMB CLSPN CLTCL1 CMBL CMTM3 CNGA1 CNOT12 CNOT8 CNTNAP1 COA7 COL13A1 COL14A1 COL16A1 COL21A1 COL22A1 COL24A1 COL25A1 COL6A2 COL7A1 COLEC10 COLGALT2 COXFA4L3 CP CPA4 CPA6 CPAMD8 CPED1 CPM CPNE4 CPT1A CPXM1 CPXM2 CRABP2 CRACD CRACDL CREBRF CREG2 CRIPTO CRISPLD1 CROT CRTAC1 CSF1 CSF1R CSF2 CSF3 CSRNP1 CSRP2 CTAGE4 CTDSP1 CTHRC1 CTSB CTSE CTSS CTXN2 CXCL1 CXCL10 CXCL11 CXCL12 CXCL14 CXCL16 CXCL2 CXCL3 CXCL5 CXCL6 CXCL8 CXCR4 CYB5R2 CYBA CYGB CYP26A1 CYP26C1 CYP2C9 CYP3A4 CYP3A5 CYYR1 DAB1 DAB2IP DACH1 DACT1 DAPK3 DAPP1 DBF4 DCAF12L2 DCAF17 DCDC2 DCLK1 DCN DDAH1 DDIAS DDIT4 DDIT4L DDN DDR1 DDX10 DDX41 DEFB1 DEFB4A DEFB4B DEGS2 DENND1C DENND2B DENND2D DENND5A DEPDC1 DEPDC1B DEPDC7 DEPP1 DEPTOR DFFB DHRS11 DHRS13 DHX29 DIAPH2 DIAPH3 DIPK1A DIPK2A DIRAS2 DIS3L DKK1 DLGAP5 DLK2 DMD DNAAF4 DNAH17 DNAH3 DNAI3 DNAJB2 DNAJB9 DNAJC22 DNAJC5B DNAJC6 DNER DNM3 DNMT1 DOCK8 DOK3 DOK7 DOLK DPYSL4 DRC10 DSC2 DSCC1 DSE DSEL DTD2 DTL DTNA DTNB DUOX2 DUSP1 DUSP10 DUSP5 DYSF E2F1 E2F2 E2F8 EBI3 ECE1 EDEM1 EDN1 EDN2 EDNRA EEF1A2 EEF1AKMT3 EEF2KMT EFCAB12 EFEMP2 EFHB EFHD1 EFNA1 EFNA3 EGLN1 EGLN3 EID3 EIF2B3 EIF4EBP1 ELAVL2 ELL ELL2 ELOVL4 EME1 EML6 EMP2 EMX1 ENAM ENO2 ENO3 ENPEP ENPP2 ENPP3 ENPP6 EPGN EPHA1 EPHA3 EPHB1 EPHB3 EPHX1 EPHX2 EPHX3 EPN3 EPOP EPS8L3 ERCC6L EREG ERN1 ERO1A ERP27 ERRFI1 ERVMER34-1 ESCO2 ESRRG ETS1 ETV1 EVA1C EXO1 EXOC3L2 EXOC3L4 F2RL2 F3 FA2H FABP3 FADS3 FAM110C FAM111B FAM117B FAM120C FAM13A FAM153A FAM162A FAM169A FAM171B FAM177B FAM219A FAM222A FAM234B FAM47E FANCI FARSB FAS FAXC FBXL16 FBXO41 FBXO5 FCGBP FCRLA FDX2 FDXACB1 FEM1C FEZ1 FFAR2 FGF11 FGF9 FGFR2 FGFR4 FGL2 FH FHL1 FHL2 FHOD1 FIBCD1 FIGN FILIP1 FKBP5 FKBP7 FLG FLOT1 FLT1 FN1 FNBP1 FNDC3B FOLR3 FOXC2 FOXH1 FOXJ1 FOXL1 FOXM1 FOXN3 FOXQ1 FOXRED2 FRAT1 FREM2 FRMD6 FRMD8 FSD1L FTH1 FUT2 FUT3 FUT4 FUT8 FYB1 FYN FZD10 FZD2 FZD4 FZD5 FZD7 FZD8 FZD9 G0S2 G6PD GABRA2 GABRE GABRP GADD45G GALM GALNT10 GALNT18 GAPDH GATA2 GBE1 GBP2 GBP5 GCGR GCKR GCNT3 GCSH GDA GDNF GDPD5 GEMIN7 GFPT2 GFRA2 GGCT GGT6 GINS1 GINS2 GINS4 GIPC2 GIPR GJA3 GJA4 GJA5 GJB1 GJB2 GJB3 GJB4 GJC1 GLS2 GLT8D2 GLTP GLYATL1 GLYATL2 GMPR GNA15 GNAL GNG11 GOLGA7B GOLGA8A GOLGA8G GOLGA8N GOLGA8R GPATCH4 GPBAR1 GPD1 GPD1L GPR141 GPR143 GPR146 GPR155 GPR176 GPR27 GPR3 GPR37L1 GPR63 GPR68 GPSM3 GPT2 GPX2 GPX3 GRAMD2A GRB14 GRIA3 GRIN2D GRIN3B GRK5 GRM7 GSAP GSDME GSG1 GSR GSTK1 GSTM3 GSTM4 GTPBP2 GUCY1A2 GUCY2D GYS1 H2AC18 H2AC19 H2BC5 HABP2 HAGH HAND1 HAS2 HASPIN HAUS1 HBA1 HCAR1 HCK HCN3 HDAC9 HDGF HECW2 HELLS HEPHL1 HERC3 HES4 HES6 HGD HGH1 HHLA1 HHLA2 HIBCH HILPDA HIVEP2 HK2 HLA-A HLA-B HLA-C HLA-DMB HLA-DPB1 HLA-E HLA-G HLF HLX HMBS HMGN5 HMMR HMOX1 HNMT HOGA1 HOXA13 HOXD11 HOXD8 HP HPCA HPDL HPGD HRCT1 HS3ST1 HSD11B1 HSF4 HSH2D HSPA13 HSPA2 HSPH1 HYAL3 HYKK ICAM1 ICAM4 ICAM5 ICOSLG IER3 IER5 IFI27 IFI6 IFNAR2 IFNGR1 IFNGR2 IFNLR1 IGDCC4 IGF2 IGFBP1 IGFBP2 IGFBP3 IGFBP5 IGFL1 IGFN1 IGLON5 IGSF10 IKBIP IKBKE IKZF1 IL10RA IL11 IL12A IL12RB2 IL13RA2 IL17C IL18 IL19 IL1A IL1B IL1RAP IL1RN IL23A IL2RG IL31RA IL32 IL36A IL36G IL36RN IL4I1 IL6 IL7 INA INHA INHBA INHBE INSIG1 INSIG2 INSR INSYN1 INTS6L IPMK IQUB IRAK2 IRAK3 IRF4 IRF6 IRS2 ISG20 ISM1 ISM2 ITGA10 ITGA5 ITGB2 ITPKB ITPKC ITPR1 ITPRID1 IZUMO4 JAG1 JAG2 JAKMIP3 JAM2 JARID2 JMJD6 JUNB JUND KANK2 KANK3 KBTBD6 KBTBD8 KCNC3 KCND3 KCNH1 KCNH3 KCNIP1 KCNJ1 KCNK1 KCNK12 KCNK13 KCNN2 KCNN3 KCNQ3 KCNQ5 KCNS1 KCTD11 KCTD16 KDM2B KDM3A KDM4C KDM6B KDM7A KIAA1549L KIF11 KIF15 KIF18A KIF18B KIF20A KIF20B KIF21B KIF23 KIF24 KIF26B KIF4A KIF4B KIF5C KISS1R KIT KITLG KLC3 KLF4 KLF6 KLF7 KLHDC7A KLHDC7B KLHL13 KLHL3 KLHL35 KLK13 KLK5 KLK6 KLRG1 KNL1 KPNA2 KPNA7 KRABD4 KREMEN2 KRT17 KRT222 KRT23 KRT25 KRT34 KRT78 KYNU L3MBTL4 LACTB2 LAMA2 LAMA3 LAMB3 LAMB4 LAMC2 LAMP3 LANCL3 LAPTM5 LARGE2 LARS2 LAYN LBH LBP LCN2 LCP1 LDAF1 LDB2 LDHA LDHB LDLRAP1 LETM2 LGALS1 LGALS8 LGI2 LHFPL2 LHX1 LHX5 LIF LINGO3 LIPC LIPG LIX1 LMAN1 LMCD1 LMNB1 LMO1 LMTK1 LNPK LONP1 LONRF2 LOX LOXL2 LPL LRAT LRP1 LRRC10B LRRC19 LRRC2 LRRC20 LRRC3 LRRC7 LRRC8B LRRCC1 LRRN1 LRRN4 LSM10 LSS LST1 LTB LTB4R LTB4R2 LTV1 LVRN LY6K LYN LYPD3 LZTS2 MAB21L3 MAFB MAFF MAMDC4 MAN1A1 MANSC1 MAP1A MAP1LC3B MAP1LC3B2 MAP2 MAP2K1 MAP2K6 MAP3K13 MAP3K15 MAP3K8 MAP6D1 MAP7D2 MAPK4 MAPK7 MAPK8IP3 MAPKAPK3 MARCKS MARCO MARS2 MASP1 MAST4 MBNL3 MCHR1 MCM10 MCM3 MCM4 MCM5 MCM6 MCM9 MDGA1 MED12L MEFV MERTK MEST METAP1D MFAP3L MGAT3 MIA2 MIMS1 MINDY1 MIOX MKI67 MMACHC MMEL1 MMP1 MMP10 MMP14 MMP25 MMP3 MMP7 MMS22L MNMIP1 MOAP1 MOK MON1A MPI MPP1 MPP2 MPP7 MPV17L MPV17L2 MPZL2 MREG MRGBP MRPL24 MSANTD3 MSANTD3-TMEFF1 MSMP MT1X MT2A MT3 MTARC1 MTERF2 MTHFD1 MTMR11 MTNR1A MUC21 MUC22 MUC4 MUCL3 MVB12B MXD1 MXI1 MYADM MYBL1 MYBL2 MYBPC2 MYDGF MYO1B N4BP3 NAB1 NADSYN1 NAGS NAMPT NAP1L2 NAP1L3 NARF NAV3 NCALD NCAPG NCAPH NCCRP1 NCF2 NCKAP5 NCKIPSD NDC80 NDNF NDP NDRG1 NDRG2 NDRG4 NDUFAF4 NEBL NECTIN4 NEDD9 NEFM NEIL3 NEK10 NEK2 NEK5 NETO1 NEXMIF NEXN NF2 NFATC4 NFIA NFIL3 NFKB1 NFKB2 NFKBIA NFKBID NFKBIE NFKBIZ NGEF NGLY1 NIBAN2 NIM1K NIPAL4 NKAIN1 NLGN4Y NMB NME5 NMNAT2 NMUR2 NNMT NOD2 NOG NOL3 NOL6 NOLC1 NOP2 NOP56 NOS2 NOSTRIN NOTCH3 NPAS3 NPBWR1 NPHS1 NPL NPM3 NPPB NPTX2 NPY1R NQO1 NRG1 NRG2 NRG3 NRG4 NRGN NRIP3 NRN1 NTN1 NUAK1 NUMBL NXNL2 NXPE2 NYAP1 OAS2 OBSCN OGDHL OGFRL1 OLFM4 OLFML2A ONECUT2 OPTN OR12D2 ORAI3 ORC5 ORC6 OSCAR OSMR OVOL1 OVOL2 P2RX4 P2RY11 P4HA1 P4HA2 P4HB PAG1 PAIP2 PALM3 PAM PANK1 PANX1 PANX2 PAPPA PAPPA2 PAPSS2 PAQR8 PARM1 PAX8 PBK PCDH10 PCDH20 PCDH7 PCDH8 PCDHGA12 PCDHGC3 PCDHGC4 PCDHGC5 PCED1B PCLAF PCNA PCOLCE2 PCP2 PCP4L1 PDE10A PDE1A PDE4C PDE5A PDE7B PDGFRA PDGFRL PDK1 PDK2 PDK3 PDK4 PDLIM4 PDSS1 PDZD4 PDZK1 PDZK1IP1 PEG10 PELI1 PER3 PEX1 PFAS PFKFB3 PFKFB4 PFKL PFKP PGBD5 PGK1 PGLYRP2 PGLYRP4 PGM1 PHACTR3 PI3 PIAS2 PIEZO1 PIGA PIGR PIGW PIK3AP1 PIK3IP1 PIK3R1 PILRA PIM1 PIM2 PIM3 PIMREG PIP5KL1 PIWIL4 PKIB PKMYT1 PKP1 PLA2G2F PLA2G4C PLA2G4E PLAAT4 PLAT PLAUR PLCB4 PLCE1 PLCH1 PLCH2 PLEKHA6 PLEKHO1 PLIN2 PLK1 PLOD2 PLPP3 PLPP4 PLS1 PLSCR1 PLSCR4 PLTP PLXDC2 PLXNA3 PLXNA4 PLXNB3 PML PMP22 PMS1 PNMA2 PNPO PNRC1 POFUT4 POGLUT2 POLE2 POLQ POLR1B POLR1G POLR3K POMZP3 POP5 POU2F2 POU2F3 POU5F1 PPARD PPAT PPBP PPFIA3 PPFIA4 PPIL6 PPP1R13L PPP1R14C PPP1R15A PPP1R16A PPP1R1B PPP1R3B PPP1R3C PPP1R3E PPP1R3G PPP2R5B PPP4R4 PRCD PRDM1 PRDX4 PRELID2 PREX2 PRIM1 PRIMA1 PRKACB PRKD3 PRMT3 PRMT7 PROM2 PROSER2 PRPS1 PRR15L PRSS23 PRSS35 PRSS36 PRSS53 PRSS8 PRTN3 PRXL2B PSG4 PSIP1 PSMC3IP PSMG1 PSTPIP2 PTAFR PTGS1 PTGS2 PTH1R PTK2B PTPN13 PTPRF PTPRH PTPRN PTPRU PTTG1IP PTX3 PXDN PYCR3 QPCT QPCTL QSOX1 QTGAL R3HDM1 RAB19 RAB20 RAB24 RAB33A RAB3IL1 RAB42 RAB6B RAB8B RAB9A RAC2 RAD51AP1 RAD54L RALGDS RALGPS1 RAP2A RAP2B RAPGEF4 RARRES1 RASA4 RASA4B RASAL3 RASD2 RASGEF1B RASGRP1 RASL10B RASL11B RASSF2 RASSF4 RASSF6 RBMS3 RBPJ RBPMS2 RCN3 RDM1 REL RELA RELB RELT RERG RET RETREG1 RFC3 RFLNA RGCC RGPD6 RGS2 RGS4 RGS9 RHBDF2 RHBDL2 RHCG RHOD RHOU RHOV RIMBP3 RIMKLA RIMKLB RIOK3 RIPK2 RIPOR2 RIPPLY3 RIT1 RLF RLN2 RNASE4 RNASET2 RND1 RND3 RNF122 RNF144A RNF144B RNF157 RNF183 RNF187 RNF19B RNF208 RNF223 RNF24 RNFT2 RNMT ROPN1L RORA ROS1 RPP40 RPS6KL1 RRAGA RRAGD RRM2 RRP12 RRP15 RRP9 RRS1 RSAD2 RSPH4A RSPH9 RTN2 RTN4IP1 RTN4R RTN4RL2 RUNDC3A RUNDC3B RUVBL1 RYBP S100A12 S100A7 S100A8 S100A9 S100P S1PR3 S1PR4 SAA1 SAA2 SAA4 SACK1A SACK1D SACK1E SAMD14 SAMD4A SAMD8 SAMTOR SAP30 SARDH SAT1 SAV1 SAXO6 SBSN SBSPON SCARA3 SCARF1 SCD SCFD2 SCGB2A1 SCLT1 SCLY SCN3B SCN4B SCN5A SCN7A SCNN1B SCNN1D SCNN1G SCTR SDC4 SDCBP2 SDK1 SEC14L2 SEC14L4 SEC14L5 SEC14L6 SEC24A SEC61G SELENBP1 SELENOP SELL SELP SEMA6D SEMA7A SEPTIN3 SEPTIN5 SERPINA3 SERPINB1 SERPINB2 SERPINB3 SERPINB4 SERPINB7 SERPINB9 SERPINE1 SERTAD2 SERTAD4 SETMAR SFTPD SFXN2 SFXN5 SGK2 SGPP2 SH2B2 SH3GL1 SH3GL3 SHANK1 SHCBP1 SHMT1 SHROOM2 SIK1 SIM1 SIRPB1 SIRPB2 SIRPD SIX1 SKA1 SKA3 SLAIN1 SLC11A2 SLC12A1 SLC12A2 SLC12A3 SLC14A2 SLC15A1 SLC15A2 SLC15A4 SLC16A1 SLC16A10 SLC16A12 SLC16A14 SLC16A3 SLC16A6 SLC16A8 SLC16A9 SLC17A1 SLC17A8 SLC18A2 SLC18B1 SLC19A3 SLC1A3 SLC22A4 SLC25A19 SLC25A35 SLC25A36 SLC25A37 SLC25A42 SLC25A45 SLC26A2 SLC26A9 SLC27A2 SLC28A1 SLC28A3 SLC29A4 SLC2A1 SLC2A13 SLC2A14 SLC2A3 SLC2A6 SLC30A10 SLC30A4 SLC31A2 SLC35E1 SLC35F6 SLC35G1 SLC38A11 SLC39A14 SLC39A8 SLC41A2 SLC43A3 SLC44A4 SLC46A1 SLC47A1 SLC47A2 SLC48A1 SLC4A4 SLC5A1 SLC5A3 SLC6A13 SLC6A14 SLC6A8 SLC7A14 SLC7A5 SLC7A7 SLC8A2 SLC8A3 SLC8B1 SLC9A3 SLC9A4 SLCO2A1 SLCO2B1 SLCO4A1 SLCO5A1 SLFN13 SLFN5 SLPI SMAD3 SMAD9 SMOC2 SNAPC5 SNCAIP SNCB SNPH SNTA1 SNX33 SOD2 SORL1 SOSTDC1 SOX2 SP140 SP5 SPA17 SPAG4 SPAG5 SPAG9 SPARC SPATA17 SPC24 SPC25 SPEF1 SPINT1 SPMAP2 SPOCD1 SPRR1B SPRR2A SPRR2D SPRR2E SPRR2F SPSB1 SPSB2 SPTBN4 SPTBN5 SPX SRGAP3 SRPX SSBP2 SST SSTR5 SSX2IP ST3GAL1 ST6GAL2 STAC STBD1 STC1 STC2 STK32A STK33 STOX1 STUM STX11 STXBP4 SUCNR1 SULT4A1 SUN2 SUOX SUSD1 SUSD6 SV2A SYDE1 SYNGR3 SYT10 SYT7 SYTL3 TACC3 TAF9B TAGLN3 TAL1 TANC2 TBC1D30 TBC1D31 TBC1D3F TBC1D8B TBC1D9B TBX19 TBX3 TCAF2 TCP11L2 TEDC2 TENT5A TENT5B TESC TFAP2B TFPI TFPI2 TFR2 TGFB1I1 TGFBR1 TGFBRAP1 TGM1 TGM2 TGM5 THAP10 THBS1 THEM4 THEMIS2 THSD1 TICAM1 TIGD2 TIMELESS TINF2 TIPIN TLCD3A TLE6 TLL1 TLR2 TLR4 TM4SF19 TM4SF4 TMBIM1 TMC8 TMEFF1 TMEM132A TMEM138 TMEM158 TMEM200A TMEM233 TMEM252 TMEM40 TMEM44 TMEM45A TMEM47 TMEM74B TMEM86A TMEM92 TMIE TMPO TMPRSS2 TMSB10 TMT1A TMT1B TNF TNFAIP2 TNFAIP3 TNFAIP6 TNFAIP8 TNFRSF10D TNFRSF11A TNFRSF11B TNFRSF14 TNFRSF18 TNFRSF1B TNFRSF21 TNFRSF9 TNFSF13B TNFSF14 TNFSF18 TNIP1 TNIP3 TNNC1 TNNT1 TNS4 TOP2A TOR3A TP53BP2 TPCN1 TPD52L1 TPI1 TPRA1 TPX2 TRADD TRAF1 TRAF3 TRHDE TRIB3 TRIM16 TRIM36 TRIP13 TRMT9B TROAP TRPT1 TRPV3 TSEN2 TSHZ1 TSKU TSNARE1 TSPAN5 TTC29 TTC9 TTK TUBB2B TUBB4A TUSC1 TVP23A TYMP UAP1L1 UBD UBE2O UBE2T UBTD2 UBXN10 UCN2 UGCG ULK1 UNC119 UNC13A UNC5B UNC5CL UNCX UQCC2 URB2 USH1C USP13 USP2 UTP20 VAV3 VCAN VEGFA VEGFC VEPH1 VGLL3 VKORC1 VLDLR VNN1 VNN2 VPS37D VSIG1 VSTM2A VWA8 WDR17 WDR35 WDR4 WDR45B WDR54 WDR62 WDR72 WDR76 WDR90 WFDC12 WFDC2 WFDC3 WFDC5 WFIKKN1 WNK4 WNT10A WNT10B WNT4 WNT5A WNT6 WNT9A WSB1 WTAP XDH XRCC2 XRCC3 YEATS2 YPEL1 YPEL2 YPEL4 ZBTB25 ZBTB46 ZBTB7C ZC3H11D ZC3H12A ZC3H12C ZCCHC2 ZDBF2 ZDHHC9 ZEB2 ZFP42 ZFP57 ZIC2 ZMYND15 ZNF160 ZNF217 ZNF239 ZNF267 ZNF292 ZNF30 ZNF318 ZNF362 ZNF367 ZNF385B ZNF385C ZNF395 ZNF469 ZNF470 ZNF541 ZNF667 ZNF684 ZNF704 ZNF710 ZNF790 ZNF827 ZNF841 ZNF878 ZNRF1 ZRANB3 ZSWIM4 ZSWIM5 ZWILCH ZWINT
